Gene lists read by software from the paper's tables and supplementary files (Rummagene). Names were converted to human gene symbols, whatever the organism studied; row order is not kept.

Genes (6): DCDC1 TRPM6 SHROOM3 ATP2B1 MECOM MUC1
Column: 12916_2018_1065_MOESM1_ESM.docx-2-Closest_gene
Caption: 95% CI, 0.72–0.98; P = 0.03 and heterogeneity-penalised model averaging (OR, 0.83; 95% CI, 0.7**1**)  Table S1. Association of genetically predicted 0.1-mmol/L increase in serum magnesium with coronary artery disease in inverse-variance weighted and sensitivity analyses. Table S2. Genes located in or near the loci for serum magnesium and their biological roles. (DOCX 56 kb)

Paper: PMC5956816
